Paper: PMC3998000
Gene lists read by software from the paper's tables and supplementary files (Rummagene). Names were converted to human gene symbols, whatever the organism studied; row order is not kept.

Column: BMRI2014-189516.nxml--Unnamed_0
Caption: expression was observed in the OG(−) and OG(+) cells. All values are listed in **Table 2**  Expression of the osteogenesis-specific markers affected by mechanical stimulation for 7 and 14 daysRUNX2Col1A1SPP1BGLAPBMP2SPARCALPL
Genes (6): ALPL, BGLAP, BMP2, RUNX2, SPARC, SPP1
